Gene lists read by software from the paper's tables and supplementary files (Rummagene). Names were converted to human gene symbols, whatever the organism studied; row order is not kept.

Genes (9): IFNA1, IL10, IL13, IL17A, IL2, IL4, IL5, IL6, TNF
Column: v1.xml-Table_3-Cytokine

Paper: PMC3705637
